Paper: PMC2669485
Gene lists read by software from the paper's tables and supplementary files (Rummagene). Names were converted to human gene symbols, whatever the organism studied; row order is not kept.

Column: 1471-2105-10-82.nxml--human_gene
Caption: The algorithm was run on all **1**  Prediction quality of liver specific CRMs in humanALDOBIGF1PAHPROCCYP7A1G6PCINS
Genes (7): IGF1, G6PC1, PAH, INS, CYP7A1, PROC, ALDOB
